Paper: PMC10951647
Gene lists read by software from the paper's tables and supplementary files (Rummagene). Names were converted to human gene symbols, whatever the organism studied; row order is not kept.

Column: main.nxml-Table_2-Gene_ID
Genes (23): PROK1, FLT1, KDR, CYP19A1, IGF2, AR, ANGPT1, IGF1, ESR1, PIGF, CD68, PGR, IGFBP2, IGF2R, IGF1R, VEGFA, IGFBP1, CCL2, HIF1A, ANGPT2, IGFBP3, TNF, IGFBP4
